Source: Rummagene, which extracts columns of genes from supplementary tables. Genes are given as human symbols even where the study used another organism, and not in the table's order.

Genes (6): CCND1 ARID4B PIK3R2 GAPDH PIK3CA CDH1
Column: 41467_2019_12184_MOESM8_ESM.xlsx-Fig_1a-Unnamed_1
Caption: Source Data

Genes (5): PIK3R2 PIK3CA CDH1 ARID4B CCND1
Column: 41467_2019_12184_MOESM8_ESM.xlsx-Fig_1a-Unnamed_11
Caption: Source Data

Genes (8): CCND1 NKX3-1 NIBAN1 ADD3 FOSB KDM6B IGFBP5 PSAT1
Column: 41467_2019_12184_MOESM8_ESM.xlsx-SFig_2b-Unnamed_1
Caption: Source Data

Paper: PMC6760172
